Source: Rummagene, which extracts columns of genes from supplementary tables. Genes are given as human symbols even where the study used another organism, and not in the table's order.

Genes (15): ADCK5 DCLK2 STK38L PAK6 MAP3K21 TNIK PIM3 ANKK1 KSR2 PRKD2 LATS2 PRKCD CDK18 MASTL NLK
Column: 1476-4598-8-44.nxml--Kinases
Caption: siRNA screen also identified PRKCD-siRNA as a negative regulator of the HH pathway (Table **1**)  Kinase siRNAs suppressing GLI-mediated transcriptional activityADCK5TNIKPIM3PAK6DCLK2ANKK1PCTK3PRKD2p70S6K2NLKDKFZP434C131MASTLLATS2KSR2STK38LMLK4PRKCD

Paper: PMC2714036
